Paper: PMC10291055 (part 1 of 2)
Gene lists read by software from the paper's tables and supplementary files (Rummagene). Names were converted to human gene symbols, whatever the organism studied; row order is not kept.

Column: DataSheet_2.xlsx-DGE_Heatmap-transcripts_downregulated_under_hypoxia_first_cluster
Caption: during hypoxic incubations (second cluster) or only in response to CH (third cluster) ( **Supplementary Table S2**)  Hypoxia-induced gene expression changes and associated functions  Click here for additional data file
Genes (1158): USP37 ZNF469 NDUFA11 AIFM1 PMM2 DUS1L BORCS6 ASXL1 SLX9 ALG1 FOXRED1 D2HGDH BRPF1 HSD11B1 MLXIPL SLC11A2 MAP2K4 METTL1 BAG6 HEYL CCT6A ZNF618 WDR90 AP5B1 RBM15B COPRS RMND5B TUBB6 METTL17 GADD45GIP1 ACTL6A ATXN10 PINX1 ATF4 IRGQ APEH CHAF1A ARL4D PES1 CARD9 DDB2 NSMCE1 APBA1 ANKMY1 NAXE ARHGAP4 CHERP DRG1 GOT2 RDH13 SURF2 DCBLD1 EMG1 ZNF346 GLIS3 CLUH NOP2 GPCPD1 BATF3 LMO7 PON2 YES1 FAAP100 BMP4 ZMYND19 MOK CCT7 BRD9 DSTYK RBM10 PTTG1 DOK6 MRPL46 PTK2B TREML1 SLC12A9 DENND1A LGALS9 MAPK12 AMOTL1 NFIC SARS2 NLRX1 POLR2E WDHD1 ENOSF1 QSOX1 DPF3 AURKA ARMC6 FASTK ZNF707 ELP6 PRPF6 EWSR1 PSMC3 PARK7 MRPL24 CDCA2 GSK3A RUNDC1 COX4I1 WDR47 ANAPC7 PPP1R14B AKR1A1 BIK PSMD8 TSEN2 CEP152 MPP2 FLAD1 TRMU ANO7 ZNF282 NCF4 SNU13 FIZ1 CDC42EP1 RRP7A TMEM79 CDC37 CTPS1 COX19 CALM3 STK35 CMSS1 HEATR1 PHLDA3 TRAF7 REXO5 ARPC4 PPIH HELLS ZNF587 FIS1 FAM135A AMMECR1 FIBP SLC37A4 GTPBP4 NAPRT ACOX3 LETM1 MRPL21 DESI1 FOXP2 NDUFV1 SPATS2L ALDH3B1 PPAN FBXO5 MIS18A ATP5IF1 UBE2M ITPA E2F2 MAP3K20 GET3 NAGLU CCT6B WDR54 COMMD4 SPRED1 NDUFS8 SMARCB1 RAB3GAP2 MRPL27 JAM3 NXF3 UQCC2 OTX1 PYCR3 JAK2 MBOAT2 PMPCA PDE7B TBX3 QDPR PLEKHM2 SLC26A11 THYN1 NUP35 MYADM TBX4 PHACTR4 MYO1F RRP9 DDX27 PRLR PLD6 MRPL37 MAP4K4 IL20RA USP13 SLC4A8 SRP14 SLC60A2 TMC6 FANCD2OS SOD1 MRPL48 ZC3H18 SIVA1 DDX39A FERMT1 AURKB MRPS33 HGD CISD3 PPP2R1B LSM10 PIR DDA1 CIAPIN1 SNRPD1 L3MBTL3 ZNF16 R3HCC1L IL11RA KCNJ14 RBM19 CDCA8 CMIP NCS1 CDK10 EXOSC9 CAPN15 TIMM10 DDX1 DCAF4 ABR E2F6 HCLS1 RPUSD2 CPM FAM163A CDS1 RBM6 TYW2 ZC3H4 MRPL12 TNPO2 CEBPG ELOF1 WDR13 WNK2 PRKAR2A B3GNT2 PSME4 C1orf74 IER5 SENP3 MCM3 CCDC137 FZD3 H4C3 ITGB3BP EXOSC4 SLC25A10 TEX15 STOML2 DDAH1 GEMIN4 FAM120AOS CCHCR1 RNASEH1 GINS1 GOLGA1 ZC3H15 KIAA1614 MVB12A SLIT1 HAUS2 ARRB1 SHISAL1 RNF115 P2RY2 KAT2A MAPDA YTHDF1 CLCN7 CENPL PMP22 MICALL2 TACO1 LCMT1 RPUSD1 TIPIN ZEB1 ACY3 MEF2A REEP4 PAFAH1B3 NSMCE4A PCSK6 FAM43A AMDHD2 ENTR1 RBMXL1 SLC25A19 PDZD11 METAP2 ANAPC5 SRM RPS6KL1 FOXP4 PAQR8 C20orf96 ADRM1 NRIP1 PHLDA2 SNRPA KIF1C GTF3C5 COX5A EXOSC6 UTP11 AP1S3 PLEKHG3 RTF2 ARRDC3 UTP15 IGSF1 SLC35E3 TRAPPC2L ACTR1A RSPH4A JDP2 RADIL PSMB7 RAB15 MRPS12 SLC7A5 NDUFA9 PSME2 ARHGAP10 ZBTB24 AATF FUBP1 PCDH7 DHRSX PPP1R12C ZNF473 RBL1 METTL26 CDT1 MDH2 RARS1 KCTD17 TUFM CIRBP ZFTA DDX28 FZR1 LCLAT1 MLLT6 SLC39A6 SLC19A1 SAR1B FSTL1 HSPB1 AIFM2 SLAIN1 MIIP MTHFD1L CKAP4 PLK1 CLK4 CCNF ABHD10 CLSTN2 MRPS26 USP11 CFAP263 HSPBAP1 TRIM65 TTC13 RUSC1 ATXN2L ANKS3 MED24 UQCRC1 PTGES2 HSPBP1 AAR2 CDC25A FUOM SENP6 PARP6 FPGS CHCHD2 NLRC5 ZMIZ2 CAMK1D UTP18 HNRNPAB VCPKMT PWWP3A EPAS1 ZNF142 SGTA MCRS1 DPH2 DCAF16 URGCP ABL2 AKIP1 MYO15B RBM8A ASNS PFKFB2 GOLGA8B FARSA ABHD11 FRAT2 COMMD3 PMM1 NCAPH2 AP1B1 MSX1 SMAGP ALDH2 RAB9B POMP TNFRSF21 TRAF2 HSP90AB1 TNFSF9 EVC MED6 LSG1 CLYBL ILF3 ZNF532 PSMB2 ECHS1 RXFP2 SEPHS1 OSER1 PNMA6A SPOP TRIP6 AUNIP MT1F EPRS1 C2CD2 ZNF783 DPF1 SRSF6 TFRC SFMBT1 STEEP1 OBI1 EIF6 MCTS1 ZNF101 MIEF1 YARS1 IQCE PEX11B UBN1 ADAT2 NQO1 ATP5MJ TENT5A HPGD TRA2A PTPN6 ZNF823 TADA2A NUDT5 TIMM50 RALY MICB CBX4 TMSB4Y CLN6 PPHLN1 TMX2 CNPPD1 RING1 DAGLB EPHB1 PUS1 FBF1 THEM6 DPP8 LRRC47 PDSS1 SAMM50 SLC2A11 GPM6B PFAS GRPEL1 UBIAD1 COQ8A KMT5B KCTD7 GMNN PHKG2 PSMG1 ID2 LIMK2 E2F1 POP7 TSR2 TOPBP1 SETMAR DCTN3 NME1 TWNK PFKL SLC7A11 ABHD12 MECR APC HMGXB4 TOMM34 JARID2 GYG2 TMEM160 SUGP1 PARVG PTPN7 BTAF1 AURKC MT1X SLC25A39 EZR THOP1 IDH3B GEMIN7 ACCS PCCB LSM7 RAE1 USP22 ULK4 ZNF589 RPS6KA4 TBX1 TMEM161A DDX54 CYP1B1 KCNK2 COL6A1 WWP2 MRPL54 TRIAP1 AUP1 JADE2 C1QTNF2 EIF3K RNF24 TSACC ENGASE RUVBL2 LILRB1 HSD17B10 PRDM13 ACVRL1 POFUT1 ANXA11 RPIA TCF7L2 CENPU NCAPH CPSF3 CFLAR CNOT9 RASSF1 HBEGF AEN DLX1 HSF2 MCAT PRPF38A CPT1A HYOU1 PPP1R8 TERF2IP ARID2 SFXN2 ZKSCAN5 HIF1A DDX59 CAD TIMM23 SLC39A7 MPP3 TMEM11 RPS5 GALR2 ZCWPW1 PPIL1 STOX2 FAM171A1 CPNE1 PNO1 CIT SLC38A5 SLC25A16 FAH CENPC POP1 PARVB ZW10 GFUS TPX2 SKA1 NFATC1 CDC6 RITA1 GSG1 NKD2 SH2B1 STIP1 IDH2 RAI14 CCT3 KLHL26 OGFOD3 CBFB ZNF778 PITX1 PPP1R10 INPP1 SOBP TP53BP1 RPS6KA1 SORBS3 SESN2 CDC20 SSU72 RNF139 NCBP2AS2 RIN1 CDK5R1 ZNF174 C2CD2L ZNF711 TROAP PRELID3A HAAO CYB561 RBCK1 SAE1 SLC1A4 LUC7L DCTN1 COQ3 ONECUT2 RPP14 SYNGR2 OGFOD1 OTUB1 MANBAL DDX51 TMEM229B TTC39B MMS22L PARL TCF4 PCDHB16 ST6GALNAC4 HMGB3 MRPS18B MRPL15 CETN3 SMPD4 NTHL1 GALK1 TBCC UNG CHRNA5 NDUFS2 GATAD2A KRABD3 PHGDH UVSSA FGD4 NICOL1 UBAC1 CDKN1A SETD1B MTA2 GTF3C3 C8orf33 RIOX1 TYMP TRAP1 GPT2 SDCBP2 ATP9A RASSF7 JADE1 NDUFB9 ARHGEF10L DNPEP SF3B3 ALYREF H1-10 GLRX2 WNT7B TMEM141 RASIP1 ANKRD33B GPAA1 FHIP2B ACAP3 PDLIM4 CD209 SLC2A8 GSTP1 MAPK10 WDR4 SRGAP1 MRPL41 ARMCX5 SRSF2 ATP6V0A1 PSMD1 SNN OXCT1 BTBD7 TMEM177 WDR62 PLEKHO2 ANAPC15 SH3BP2 SLC39A3 FIBCD1 GNB1L STK36 BLM NDUFB8 PTCD1 MIEN1 ZNF574 SERINC2 FNBP4 ASPSCR1 C19orf47 BORCS8 NFIX PTK2 LRRC59 BMI1 MCM5 GTPBP3 RECQL4 MYO1C B4GAT1 ZNF316 C4orf46 CENPX H2BC12 CMTM7 NOL6 TNFRSF1B GAK CARHSP1 MTRF1 POLE KDM2B ZNF773 TENT4B SLITRK5 THBS4 ASMTL ATG10 NAA38 PSME3 SLC25A11 CPSF1 MZT2B HINT2 HOOK2 B4GALNT1 PMF1 MAP6D1 CNN2 MKLN1 CHID1 SETD5 PA2G4 MTFR2 TMEM147 PRCC TMEM201 NEMP2 TPRN RFX8 PABIR2 LIG1 ASB1 UGT3A2 BECN1 FBRS BRCA1 ZNF408 CCDC57 SF3B2 DCXR IRAK1 SIX1 RPRML SH3GL1 KPNA1 PRAG1 GAMT UROS NELFE TRIM41 PSMB9 PANK2 SH3GLB2 CLIP4 TRAPPC4 SNX17 FUS ACOT11 ATAD3A NELL2 NAA35 HMBS BOP1 MRPS10 HSPA14 SPDYE3 PAX5 POLR2L RAD21 ORC1 TRIM68 NOP14 CCNK RNF126 AFDN BCAT1 PSMD3 LIN52 GSTZ1 NDUFAF8 RRP1B SCRN2 PALD1 SMARCA4 MAGOHB ATOX1 ZNF678 STK11IP CCNL2 TTC32 KIF22 PSMD4 RBM4 EXOSC7 EHD1 FLNA TAF4B NDUFS6 MRPL55 CRELD2 SNAPC2 AK3 ZNF275 ZNF619 KIAA0930 STAT6 GPR63 NXN MICAL1 ARFRP1 CHCHD10 PRADC1 KHSRP AKAP12 VPS4A DGCR8 ETV1 GPS2 AP2S1 RHOT2 SLC25A15 BMP1 TRAF5 CLK1 PIAS1 EIF4EBP1 MRAS HAX1 MACROD1 FHL2 MRRF RNASEH2A MICALL1 CHAF1B TDRD12 ERF CRABP1 KLC1 CHAC2 PSPC1 GSTM4 BEX1 H2BC9 CSNK1E ZNF689 MEIS2 NDUFA6 MRPL40 RRP1 GRIPAP1 MYBL2 WLS RABGGTA MCM7 ZNF500 ASNSD1 PPP1R15A PTP4A1 HSPB7 ADAMTS8 ALDH4A1 MT3 FRMD4A CHLSN NAA16 MAD2L2 SLC33A2 SERPINB8 ZNF296 DRG2 ASPNAT CCDC71 ARL2 MAP2K2 ARHGEF39 FBL RPS28 RAB3IL1 PAXX ZNF703 NDUFAF3 RRP15 EDC3 PRPF19 CENPM SNRPB TATDN1 IL12RB1 RGS3 HNRNPDL MOCS3 SEMG1 CSTF2 PTCD3 CARS2 CILK1 EXOC3 CLTB MFNG PSPH IFT122 RFC3 CCNE1 JMJD4 ARIH2 SLC16A14 COX5B ROGDI ATP5MC1 CD302 NXF1 BLMH RFTN1 NOP56 TEC EMC8 ZNF44 CD83 TRO OSR2 SNAPC4 ERG PDK3 SDF2L1 GPS1 NMRAL1 RIPK3 FNIP1 PRRT3 RPS15 FTL PPP2CB CARS1 PUF60 SNX8 PHLPP1 TECPR1 CCDC14 AP5Z1 INTS1 LMF2 SLIRP LRRC34 EZH2 C1S PSME1 TRMT61A FARSB NUP85 COL27A1 PIP4P1 UBE2J2 SLC43A1 JPT1 USP19 SIX3 IKZF4 PITHD1 USP36 ADAP2 PRKRIP1 CLASP2 GCLC FKBP1A MRPS7 B4GALT2 SLC20A1 SLC25A32 OSBPL7 NDRG2 KCNQ4 SRRT RRS1 ACAD9 MOCOS IFRD1 CHKA CZIB BANF1 PARVA GGA1 ADD2 BLTP3A ALDH1L2 POC1A MGMT CLN3 PCDHB6 ATMIN FAM219A RER1 PSMB6 CDK5RAP1 NUBP2 ERVMER34-1 BAIAP2L1 NIP7 DELE1 PPARGC1B B3GALT6 WDR43 ALG11 FGF2 SND1 MED27 ZNF331 CHCHD4 EIF2B3 PIERCE1 COX7A2 VRK3 GAL TRIM11 USP5 AGMAT SIRT7 POLR1B SCAMP3 XRCC1 VARS1 SLC5A6 ZBTB2 PGBD4 PSMG3 DVL1 FBP1 AURKAIP1 HAUS8 USH1C GCDH NOMO1 SDSL GCAT SMARCD2 CHST10 MTMR10 BEND7 MRPS2 NEDD8 MTDH ACADVL MYCL TYSND1 TRMT2A LONP1 DCAF8 PIM3 PDLIM2 ME3 COA7 ACADS MYOZ1 CCR1 WWC1 MICOS13 SMARCD1 UTP4 CPNE7 BYSL BCS1L PRMT1 IFFO1 CHAC1 GNPDA1 NSUN5 PTBP1 MLX PIF1 SIDT2 AARS1 SLC25A28 NEURL1 LANCL2 POMGNT2 WDR18 CHAMP1 L3MBTL2 DBN1 MFSD2A PAG1 BUD23 FES AKR1B1 TRIM26 ZNF283 SF1 DDX21 POLR2I GSS CUL1 ARID3B NRF1 PRSS35

Column: DataSheet_2.xlsx-DGE_Heatmap-Unnamed_1
Genes (1162): GEMIN7 MKLN1 USP36 RSPH4A MYO15B BATF3 TRAF7 APC WDR13 FHIP2B SH3BP2 MRPS10 RBM19 ASNS BTBD7 ARFRP1 THEM6 MCTS1 JAK2 WNT7B TIMM10 AFDN PAXX POC1A DDAH1 PTGES2 GET3 PPP1R8 TATDN1 PPP1R10 FOXRED1 ATXN2L POLR2I RBMXL1 RAB3IL1 OXCT1 CKAP4 CUL1 SLIRP NUP35 RALY CAD STK11IP CLUH BTAF1 PRELID3A TYW2 THBS4 EPAS1 PMP22 TRIM68 PITX1 PYCR3 KCNK2 FBRS GPCPD1 TYSND1 IER5 EDC3 RRP7A PPP1R14B BEX1 PARP6 APEH PNMA6A SLC25A11 ARRDC3 CD209 HPGD AATF PITHD1 BCS1L TNFRSF21 PIF1 HSD11B1 NFATC1 FNBP4 CYB561 CPSF3 ARHGEF39 EHD1 HSPA14 SPDYE3 DDX54 PINX1 GTF3C3 SLC7A11 CENPM PRKAR2A PSPH JADE1 SPRED1 HSD17B10 NOP2 ANAPC7 NDUFB9 GLIS3 MCAT BMI1 CHCHD10 DPH2 DCAF8 ELP6 MTFR2 SDF2L1 USP5 TIMM50 UBAC1 SRP14 USP22 DDB2 CDS1 CHCHD4 PHLPP1 ANAPC15 PHLDA3 VARS1 FASTK BLMH MIEF1 MRPS26 MLXIPL RAB15 NSUN5 PSMB9 CLTB AKAP12 HELLS CMSS1 CHST10 SEMG1 OSER1 GCAT CLK4 NUDT5 ATP5MJ REXO5 PES1 MRPL46 AURKAIP1 GTF3C5 D2HGDH ZC3H15 OTX1 RECQL4 EIF3K GAK RRS1 ZC3H4 ARPC4 EXOSC4 PRPF19 MAPK12 DCAF4 TBX1 RDH13 ARHGEF10L SRSF6 NDUFS2 RPS5 STK36 TDRD12 IL20RA PTPN7 MICALL2 ACVRL1 BRD9 URGCP GTPBP4 PTPN6 ARL4D NAA35 TRMT61A GSTZ1 BRCA1 PRAG1 INTS1 L3MBTL2 PARVA PMM2 IL11RA IFFO1 GALR2 CETN3 RRP15 TACO1 CISD3 CHID1 DELE1 MAPK10 TRAP1 SLC25A19 MED24 SDCBP2 C1QTNF2 MRPL37 MBOAT2 FLAD1 PHACTR4 TRAPPC2L ZNF773 KHSRP PTCD1 PTTG1 CLYBL IRGQ WWC1 WDR18 COQ3 SLC39A6 SIVA1 RPS6KA4 PDZD11 SERINC2 MEF2A ONECUT2 COX4I1 AMDHD2 HAUS8 QDPR ZCWPW1 LIN52 AP1B1 SNAPC2 CDCA2 TMEM201 CBFB LCMT1 JAM3 BORCS6 FUS ASPSCR1 CHAC2 JDP2 MLLT6 LIG1 ARMCX5 ATP6V0A1 TENT4B TFRC CEP152 EIF6 CPNE1 PSPC1 ACCS LCLAT1 ADRM1 MRPL15 ABR ABHD11 JPT1 TAF4B RPS28 ST6GALNAC4 B4GALT2 USP11 CPSF1 MCM3 HSPB7 CHLSN JARID2 WDR4 HIF1A PABIR2 PSME1 HSF2 GSTM4 TRA2A CDK10 GCDH CD83 ZNF574 PLK1 ULK4 TMEM147 MTRF1 IDH2 SLITRK5 GLRX2 MICB UBN1 ABHD12 DCXR PSMG3 MECR PUF60 MLX EZR SOBP MIEN1 LIMK2 MICAL1 TWNK CHAF1A SNAPC4 NRIP1 PPP1R15A PRLR ARL2 FAM135A TRMT2A EXOSC9 SNX17 PLEKHG3 PCDH7 ANKMY1 PFAS GPR63 ZNF331 LANCL2 PUS1 SNRPD1 ZNF532 POMGNT2 TCF7L2 KAT2A ATMIN VPS4A PLD6 ARID2 TSEN2 LETM1 DDX39A ZNF678 RNASEH2A ARID3B WDHD1 ZEB1 SARS2 MIS18A COL27A1 ZNF689 ZNF711 ABHD10 AARS1 RFC3 ROGDI MCRS1 ZNF500 XRCC1 AAR2 DAGLB FIS1 LILRB1 EPHB1 CHAC1 CSTF2 LMF2 SSU72 SLC39A3 SLC25A15 USP13 E2F1 MIIP FSTL1 AP2S1 HNRNPAB BANF1 TMEM160 APBA1 SLC25A39 FHL2 ASXL1 EXOSC6 SLC39A7 UBE2M LUC7L LRRC59 OGFOD3 MCM7 RXFP2 TBX4 ERG H2BC9 BOP1 CDCA8 OBI1 RMND5B COX5B ATG10 RBM4 SRSF2 PSMB6 GRIPAP1 MMS22L SLC43A1 GPAA1 KIAA0930 ECHS1 CEBPG ZBTB24 ACAD9 MDH2 FZD3 GEMIN4 RBM15B TSR2 PCSK6 GPS1 AGMAT POFUT1 CCR1 CAPN15 ADAP2 HYOU1 PRADC1 MT1X PSMD8 ASMTL CLK1 GOLGA8B NOL6 PNO1 SNRPB RIOX1 UTP15 HMGB3 TMEM161A HSP90AB1 EXOC3 COX5A MRPL54 SERPINB8 NCS1 ZMYND19 ASB1 SLC5A6 C2CD2L NDUFA6 ACOX3 MANBAL KDM2B ADAMTS8 CCDC71 PANK2 DGCR8 GMNN CD302 SRM ANO7 CCT3 MICALL1 MAGOHB NXF1 ITPA CBX4 DDX27 RNF126 PAQR8 SFMBT1 TMEM79 MRPL21 NRF1 KRABD3 ZFTA ZNF316 DDX59 RARS1 KCNQ4 PSME2 STOML2 PARVB PAX5 CLASP2 GGA1 SURF2 POP1 PRPF6 NDUFS8 DDX51 CENPU CFLAR DESI1 HINT2 NDRG2 ARHGAP10 PDLIM2 MT-ND5 HEATR1 OGFOD1 ZNF346 MRPL55 AMOTL1 TRO B4GAT1 CPT1A RASSF1 STAT6 PMF1 TERF2IP RBL1 PSMD4 SLX9 ZNF823 FARSB PCCB POLR2E EVC COQ8A SAR1B ACTL6A GAL JMJD4 BAG6 PLEKHM2 ZNF703 UTP4 NTHL1 C2CD2 CLN6 PDSS1 TNFRSF1B MTA2 CENPC CCNF RPUSD2 SENP6 NLRC5 BRPF1 NDUFA9 DDX1 SFXN2 CENPX WDR54 FRAT2 FAH HEYL BYSL SLC20A1 ZW10 RPUSD1 TRAF2 AUP1 CTPS1 TRMU PFKL CLIP4 NDUFA11 TECPR1 UNG PRDM13 KIF1C FUBP1 SESN2 KCTD7 REEP4 SMARCB1 MPP3 HCLS1 ACY3 PPP2CB MAP3K20 ASNSD1 FAM120AOS FRMD4A SF3B3 SH3GLB2 AURKC ALG1 H4C3 ZNF783 ZBTB2 SETD1B WDR90 ATOX1 C1orf74 ZNF282 RAB9B USP19 SLC2A8 MAP6D1 LSM10 TENT5A CHAMP1 UBIAD1 DHRSX H1-10 ACAP3 POMP MYBL2 SMARCD1 BLM METAP2 ALDH2 FOXP4 RBM8A TOPBP1 ACADVL ATP5IF1 IFT122 PARL NUP85 EXOSC7 TRAF5 DENND1A NAA38 MRRF TNFSF9 NAGLU ZNF587 PEX11B EMC8 MRPL41 CMIP RASSF7 SIX1 PSMB2 VCPKMT UGT3A2 ALG11 PMPCA FGD4 PSMD1 HSPBP1 MGMT UTP18 SEPHS1 FBL MED27 MPP2 PFKFB2 LRRC47 COL6A1 RAB3GAP2 PSME4 MT1F USP37 AKR1B1 MRPL40 GADD45GIP1 SMAGP MT-ND3 PHLDA2 MYO1F LSG1 UQCRC1 PPHLN1 EZH2 TTC39B PTCD3 IKZF4 ZNF469 SYNGR2 C1S PTK2 WNK2 NME1 COPRS SLC60A2 TUFM ADD2 PRCC NMRAL1 HAX1 BMP1 ALDH3B1 MFSD2A SLC11A2 NFIX TRIM11 MED6 ETV1 TMEM229B USH1C POLR2L PDK3 SLC16A14 METTL26 RADIL NAA16 FERMT1 R3HCC1L CCT6B NXN SETMAR MACROD1 MTMR10 SLC25A32 TSACC NLRX1 SNX8 ATP5MC1 TRIM65 P2RY2 TPRN METTL1 RAE1 SND1 ATF4 RUNDC1 CARS1 B3GALT6 CDC37 SLC7A5 TADA2A CDK5RAP1 PSMD3 PRSS35 ZNF619 FPGS SF3B2 PALD1 GFUS SIX3 NEDD8 GALK1 RIPK3 CHKA LGALS9 PPAN RRP9 FBP1 ID2 C8orf33 CCDC14 HNRNPDL SMARCA4 MSX1 PARVG TOMM34 FGF2 NELL2 TRAPPC4 NOP56 AK3 DRG1 MT-CO1 WDR43 CCNL2 TRIAP1 ATAD3A MZT2B ATP9A HSPBAP1 TRIM41 TP53BP1 TMEM141 ZNF589 ANXA11 HBEGF SPOP ZNF142 FARSA CNN2 PCDHB16 GSK3A RNF139 AIFM1 CARD9 SLC2A11 DRG2 FAM43A RAD21 ABL2 ENGASE DCTN3 GTPBP3 PARK7 CPM COMMD3 SUGP1 E2F2 SHISAL1 KIF22 CARHSP1 GOLGA1 MT-ND4L CDT1 CMTM7 PAFAH1B3 FUOM OTUB1 FES SIDT2 COX7A2 OSR2 TTC32 CARS2 FKBP1A EIF4EBP1 MVB12A BMP4 MRPS18B COX19 PPP2R1B SIRT7 FOXP2 HAUS2 MFNG MYO1C PCDHB6 RABGGTA PA2G4 SLC37A4 PLEKHO2 CDKN1A DCBLD1 MYCL TRIP6 TMSB4Y TBX3 RPRML RNASEH1 SLC35E3 CDC42EP1 ANKRD33B FLNA ZNF101 PSMC3 GPS2 AP5Z1 MRAS RING1 POP7 C20orf96 UQCC2 ZNF473 CZIB MOK MRPS2 GINS1 RFTN1 DDX21 PRPF38A MRPL12 NDUFAF8 GNB1L EMG1 AUNIP RER1 STEEP1 ANAPC5 NDUFB8 FBF1 TPX2 SOD1 MRPL24 TMEM11 PPIL1 ZNF16 ERVMER34-1 MAP4K4 ACTR1A LMO7 MRPS12 COA7 MAP2K4 TUBB6 HGD STOX2 GATAD2A ZNF778 MAP2K2 MRPS7 IQCE NAPRT NICOL1 TIMM23 GAMT FIZ1 CPNE7 ZNF618 EIF2B3 CHERP FAM171A1 DBN1 TYMP FBXO5 ZNF275 SLC4A8 SMPD4 IGSF1 NIP7 PSME3 NELFE MCM5 B3GNT2 SLC38A5 ZNF174 SNRPA CIT SMARCD2 RITA1 CHRNA5 NFIC E2F6 QSOX1 SF1 TROAP WLS NCBP2AS2 NXF3 AEN RRP1 COMMD4 CCNE1 SDSL PMM1 FZR1 TCF4 ADAT2 DOK6 NKD2 TMEM177 HMBS PIAS1 NCAPH PDLIM4 PAG1 L3MBTL3 PRKRIP1 RBM6 HAAO PSMG1 DCAF16 ARMC6 CLCN7 NDUFAF3 STIP1 GCLC NUBP2 PPIH DDA1 CDC20 MOCS3 SLC25A16 CNPPD1 RNF24 CCNK NDUFV1 STK35 CSNK1E KLC1 SLC19A1 PHGDH DCTN1 CCT7 SKA1 ACADS SLAIN1 NAXE ARHGAP4 SLIT1 CNOT9 MAPDA ZNF296 CALM3 PIP4P1 ENOSF1 ALYREF PIM3 RBCK1 SRGAP1 DPP8 BORCS8 AP5B1 PPARGC1B GRPEL1 NEMP2 RGS3 PDE7B ZNF707 SLC26A11 DNPEP ANKS3 SLC25A10 LRRC34 FTL SLC33A2 FAM219A KCNJ14 TBCC NSMCE1 LSM7 AKIP1 ZC3H18 EPRS1 AP1S3 BCAT1 GOT2 CDK5R1 SAE1 TEC RPS6KA1 OSBPL7 RPS6KL1 C4orf46 SLC12A9 AMMECR1 CDC6 FNIP1 FIBCD1 RUSC1 KLHL26 MRPL48 AKR1A1 POLR1B PGBD4 ARIH2 RBM10 GNPDA1 CRELD2 BEND7 PTK2B NEURL1 TMC6 CHAF1B CYP1B1 B4GALNT1 IDH3B HOOK2 MAD2L2 SETD5 FAAP100 HSPB1 ATXN10 JADE2 BLTP3A BECN1 INPP1 CLSTN2 THOP1 NOP14 TRIM26 CRABP1 PTP4A1 RASIP1 EWSR1 CHCHD2 AURKA CDC25A PWWP3A PIERCE1 DVL1 DDX28 KCTD17 GSTP1 KMT5B SLC25A28 PPP1R12C DLX1 SORBS3 NSMCE4A RTF2 ME3 ARRB1 ELOF1 MYOZ1 CFAP263 ITGB3BP TIPIN PON2 NOMO1 BIK RNF115 CLN3 SH2B1 IL12RB1 GPM6B SRRT YES1 CCDC57 RRP1B ZNF44 CAMK1D SCAMP3 CCT6A NQO1 WDR62 VRK3 CILK1 POLE FANCD2OS PIR CENPL C19orf47 ZKSCAN5 SGTA CIRBP MYADM ALDH1L2 ASPNAT TMX2 RUVBL2 SH3GL1 CCHCR1 UBE2J2 FIBP SNU13 DPF1 TREML1 RIN1 MEIS2 BAIAP2L1 ENTR1 MRPS33 ALDH4A1 IFRD1 ORC1 KPNA1 LONP1 GSG1 PRMT1 MTDH ILF3 TTC13 DUS1L YARS1 BUD23 SENP3 ZNF283 DPF3 RPS15 SCRN2 KIAA1614 SPATS2L NCAPH2 MRPL27 SNN FAM163A YTHDF1 RAI14 METTL17 HMGXB4 H2BC12 ERF WDR47 GSS THYN1 AIFM2 SAMM50 MT3 MTHFD1L AURKB PTBP1 UROS ACOT11 ZNF408 NCF4 MICOS13 RFX8 GYG2 UVSSA RHOT2 SLC1A4 DSTYK UTP11 NDUFS6 RPIA RPP14 GPT2 TNPO2 PHKG2 PSMB7 TEX15 PRRT3 MOCOS WWP2 CIAPIN1 ZMIZ2 IRAK1 CCDC137

Column: DataSheet_2.xlsx-DGE_Heatmap-transcripts_upregulated_under_AH_and_CH_second_cluster; DataSheet_2.xlsx-DGE_Heatmap-Unnamed_10
Genes (445): PLXDC2 PTCRA EIF2S3 ITGAV HSPA8 DOCK8 PNPLA3 FNDC3A TM7SF2 PDCD4 PDK1 SLC2A1 KLF7 EBP HSPA1B B9D2 OPTN IRS2 MVD LRG1 FZD7 CEBPD BTG1 RIOK3 TMEM45A NREP MYLIP TSGA10 METTL15 PRKCB PPM1K NUDT3 MYL9 TMEM51 NCF2 IRX5 ARMCX3 PKM HSP90AA1 TBC1D30 CFDP1 TRERF1 CXCR4 ITPR2 DNAAF9 SNX3 SYT11 TIFAB KCTD12 GPSM3 NFIL3 APLN CLCN3 ACVR1C EPHB3 CNTN4 NSDHL ZNF627 TRIM4 TET1 DPYSL2 PRKAB2 CXXC5 NT5E MXD1 TBCK RNFT1 PANX1 ACSL4 ADM C1orf115 ZMIZ1 HSPH1 PDIA4 PPID PHF21A YIPF5 C12orf76 SUPT3H PLIN2 MKNK2 SLC2A5 STARD4 QPRT SERPINI1 CD36 GPA33 DUSP19 RXFP1 ZNF654 SPN EGLN1 LNPK HAL CDON SLC8A1 RNASE6 AFF1 SQLE PODNL1 STC2 HSPA4L CADM1 SPAG4 RPL23A NEDD4L GLTP CREB3L4 PLOD2 CAPG C17orf67 SNAPC1 TMEM97 RSPO2 CDKN1C EEIG2 NDRG1 EBF1 PJA2 ST3GAL1 GPR183 MSRB3 ATP7A SNAI2 CSTA LGALS1 ADM2 SMAD7 CA11 PGM1 ZMYND12 TRIB2 LMAN1 PPM1L CCL28 SCIMP NEDD9 DNAH14 MSMO1 PRKAR2B NKX3-2 INSIG1 C15orf40 MAS1 LDLR MMUT SMC1B LAMC1 ADRB2 LPIN1 EXOC6B C1QA ZFYVE28 CD300A ADA2 CYLD PHACTR1 MAF VASH2 SNTB1 RFX3 HIPK1 CA8 CPEB4 MINDY3 ZNF525 TMEM81 BIN2 MXRA7 MIOS DARS1 IKBIP CCNDBP1 SUGT1 TMEM170B HPCAL1 DDIT4 ZC3H6 ATP2B4 BEND5 ACTG2 ADGRD1 PIGV PAM TLCD5 RIMKLA PNCK CD52 NFE2 STXBP1 LRP10 TPM2 PTGFR FADS1 JAG1 RTN4R SHOX2 NARF CEP19 ZCCHC2 DHRS3 TMTC1 TMED5 TPP1 FN1 ATP6AP2 ALDOA MPI TP53INP1 VIM SERPINH1 TRHDE CD82 ERRFI1 KAT2B PLEKHA2 RGS16 SERINC3 FANCE GM2A VCAN SLX4IP HMGCS1 LDLRAD4 SKAP2 DLEU7 UACA JAML MRPS6 IGSF8 DSTN MBD5 PPP1R3G H2BC5 SPP1 ATF5 KCNK10 KDM1B RNASE1 ANKRD45 MAN1A2 SLCO4C1 HSPA6 HIVEP2 DUSP4 CHORDC1 GNS RAB3C LIPG SLC2A3 ARFGAP3 ATG4C SMARCA2 RNF149 INHBE DBT MINDY1 AK4 PRMT2 SENP7 MXI1 CCDC136 TMIGD3 FDFT1 INKA2 FOSL2 TOGARAM1 CCNI UBE2L6 TENT5C BSPRY PPP6R2 PPP1R3B PRTN3 TGFBR1 BOLA1 CPD SMCO4 HSD17B4 ZNF766 SLC2A6 AACS SEC22C TCAF2 PLPBP GLUL UNC5C SERGEF PRDX5 PTPN22 BTG2 GPNMB ESAM RLF PLOD1 THAP1 OMA1 DENND2D SAMD9 TMEM187 NPTX1 TRMT1L IL16 GGPS1 ERO1A SNAPC3 RPS20 ATP6V1D SUDS3 NUPR1 BACH1 USO1 NPC1 SEMA6A LSS UST P4HA1 IQGAP2 INSIG2 NIBAN2 PGK1 PDLIM5 MINDY2 CPEB1 FPGT ZNF160 TBC1D8B LMLN RRAGD ST6GALNAC3 VEGFA USP51 YEATS2 VGLL4 ERICH2 P4HA2 SLC37A2 KIF17 GPRC5C MED18 TMEM200A TMEM260 NAP1L1 ZMYND8 RBM47 HCST SLC16A3 C4orf36 LIPA ARL4C MARCHF1 VLDLR PKD2 TMEM176B CCPG1 PANK3 GNG11 RDH11 GRB10 CNOT6L TNFAIP3 PIGA MTHFR TGFB2 GATM CETN2 PEX6 PPME1 CKB TGFA TUBA1A LPAR4 DYNC2I1 TIPE2 TNIK JUN P2RX7 PHKB THAP2 CLMB CAVIN3 FYB1 MVK TPM1 CD70 DNASE1 POFUT4 BHLHE40 HMGCR STC1 APBB1IP SCAPER PFKFB4 BNIP3L VPS37A HMOX1 PPM1M FYN KDM5B SPTBN1 AP1S2 ASCL2 GNA15 DHCR7 ERVK3-1 HSD17B7 EGLN3 MMP17 LIMS1 BRWD3 ZNF292 TRIM36 SCPEP1 STK39 IGBP1 ZNF395 FAM13A MYO1B CEP128 SLC35A3 CD86 ULBP2 ACSS2 SPON2 KDM4B PTTG1IP IPMK RETREG1 HSP90B1 ASS1 RINL NEU1 TRMT10A TNNT1 SLC5A3 PTMS CCSER2 HSD17B12 PRCP CEPT1 CCN6 SLC6A8 SULF2 LDHA TPM4
